Paper: PMC4333209
Source: Rummagene, which extracts columns of genes from supplementary tables. Genes are given as human symbols even where the study used another organism, and not in the table's order.

Column: v1.xml-Table_2-Symbol
Genes (88): ABCA1 ADO ALPL AXL BFSP2 BUB1 C1QB C1QC C2 C5 CCL2 CCL8 CCRL2 CD38 CDC45 CDT1 CKS2 CTSL DUSP5 ELL2 ETV7 FABP5 FBXO6 FCER1A FRMD3 G0S2 G3BP2 GALM GBP1 GGH GPR141 H2BC5 H4C8 HBZ HESX1 HSD3B7 IDO1 IFI27 IFI44L IL4I1 IRF7 ISG15 JAK2 JUP KCTD14 KIF23 KLC3 LAMP3 MDK MT2A NCAPH NCOA7 NDC80 NEXN OAS2 OSBP2 OTOF P2RY6 PALM2AKAP2 PARP11 PCLAF PDGFA PI3 PLSCR1 POLE2 PTGDR2 RGL1 RNASE1 RNF213 RSAD2 RTP4 SAMD4A SELENBP1 SEPTIN4 SERPING1 SIGLEC11 SOCS1 SPATS2L SPTB STK3 TCN2 TGM1 TIMM10 TNNT1 TRIM14 TRIM25 USP18 VAMP5

Column: v1.xml-Table_3-Symbol
Genes (79): ACOX2 AQP3 AURKB BFSP2 BIRC5 BUB1 C1QB C1QC CAVIN2 CCNA2 CCNB2 CD38 CDC20 CDC45 CDCA2 CDCA3 CDCA5 CDCA8 CDT1 CENPM COBLL1 CTPS1 EXO1 FOXM1 FSCN1 G0S2 GET4 GLDC GPER1 HBG1 HBG2 IFI27 IFI27L1 KCTD14 KIF2C KIFC1 KRT1 MKI67 MYBL2 NCAPG NCAPH NR1H3 NUSAP1 OTOF PACSIN1 PCLAF PHGDH PI3 PTGDR2 RAB30 RAD54L RECQL4 RNASE1 SDC1 SELENBP1 SESN3 SIGLEC11 SLC25A10 SLC25A4 SLC4A1 SLC6A8 SLC7A5 SLCO4A1 SNCA SNX5 SPAG5 SPTB STAG3 SUV39H1 TK1 TNFRSF17 TOP2A TPX2 TRIP13 TROAP TRPM4 VSIG4 ZBTB32 ZFP36L2

Column: v1.xml-Table_4-Symbol
Genes (81): ABTB2 AKAP7 ALDH1A1 ALPL BACH1 C5 CA2 CAVIN2 CCL2 CCL8 CD86 CDKN1C CEACAM1 CITED2 CLEC4E CXCL8 DEFA3 DEFA4 DHRS9 DSE EPG5 EPS15 ETV7 EXOC1 FMR1 FOXM1 FRMD3 FSCN1 GBP1 GBP4 GBP5 GCH1 HCAR3 HESX1 HHEX HOXB2 IDO1 IFIH1 IFIT1 IFIT2 JAK2 JMJD1C KMT2E LAMP3 LTF LTV1 MKI67 MMD MYBL2 NCOA7 NRIP1 OTUD4 PGLYRP1 PGRMC1 PLSCR1 PMAIP1 PML PTPN12 RECQL4 RIN2 RNF19B SACM1L SAMD4A SCYL3 SDC1 SNRK SOCS1 SPTLC1 SPTLC2 SRSF7 STAM STOM TMEM268 TRIM14 TRIM22 TROAP TSC22D1 USP18 VSIG4 WDR20 ZFP36L2
